Paper: PMC11264101
Gene lists read by software from the paper's tables and supplementary files (Rummagene). Names were converted to human gene symbols, whatever the organism studied; row order is not kept.

Column: CNR2-7-e2138-s002.pdf-0-Gene; CNR2-7-e2138-s012.pdf-0-Gene; CNR2-7-e2138-s009.pdf-0-Genes; CNR2-7-e2138-s009.pdf-1-METTL1; CNR2-7-e2138-s009.pdf-2-METTL1; and 3 more
Genes (6): RNMT, RAMAC, METTL1, TRMT112, WDR4, BUD23

Column: CNR2-7-e2138-s009.pdf-3-METTL1
Genes (5): BUD23, RNMT, WDR4, TRMT112, METTL1
